Paper: PMC12316985
Gene lists read by software from the paper's tables and supplementary files (Rummagene). Names were converted to human gene symbols, whatever the organism studied; row order is not kept.

Column: 41437_2025_778_MOESM2_ESM.xlsx-S4_S_cerevisiae_Growth_Rate-sample; 41437_2025_778_MOESM2_ESM.xlsx-S5_S_uvarum_Growth_Rate-sample
Genes (22): ATP5PF CLIC1 C2 C5 F5 ACKR2 C6orf47 F2 C4A F3 BAG6 CD80 DIO2 PLEKHM1 C3 C6 ARHGEF15 F7 MSH5 MAB21L3 C7 GPANK1
